Paper: PMC5356749
Source: Rummagene, which extracts columns of genes from supplementary tables. Genes are given as human symbols even where the study used another organism, and not in the table's order.

Column: oncotarget-07-85464.nxml--Genes
Caption: name, chromosome, minor allele frequency (MAF), and Hardy–Weinberg Equilibrium (HWE) test, appears in Table **2**  Basic information on candidate SNPsUnknownMYSM1TNFSF4MYT1LKIAA0825VEGFACREB5NOS3PLXDC2ARHGAP22IGF1
Genes (10): IGF1, TNFSF4, NOS3, CREB5, MYSM1, VEGFA, PLXDC2, MYT1L, KIAA0825, ARHGAP22
